Paper: PMC11121468
Source: Rummagene, which extracts columns of genes from supplementary tables. Genes are given as human symbols even where the study used another organism, and not in the table's order.

Column: gels-10-00333.nxml-Table_2-Target_Genes
Genes (6): CAT, GAPDH, HMOX1, NQO1, SIRT1, SOD2
